Paper: PMC6686486
Source: Rummagene, which extracts columns of genes from supplementary tables. Genes are given as human symbols even where the study used another organism, and not in the table's order.

Column: 13287_2019_1339_MOESM2_ESM.xlsx-hiPSC_related_genes-Unnamed_2
Caption: and the entire data set and full gene names are included in Additional file **2**  Table S2. Global gene expression profiling data. (XLSX 106 kb)
Genes (50): CRIPTO3, VSNL1, FGFBP3, HDAC2, DPPA4, IGFBP2, PLP1, CLDN10, SMAD6, SMAD1, GPM6B, POLR3G, ZIC3, GRB7, GAP43, GABRB3, CRABP1, DNMT3B, NODAL, IFITM1, GPR19, FOXA2, FGF2, POU5F1B, DPPA2, BEX5, LIN28A, GPC4, SALL4, APOE, OTX2, SLC7A3, LEFTY2, TCEAL2, CXCR4, ZFP42, CYYR1, AFP, NTS, GDF3, VASH2, PIM2, ALPL, USP44, LIN28B, AP1S2, SOX2, FGF4, ZIC2, NANOG

Column: 13287_2019_1339_MOESM2_ESM.xlsx-hiPSC_related_genes-Unnamed_5
Caption: and the entire data set and full gene names are included in Additional file **2**  Table S2. Global gene expression profiling data. (XLSX 106 kb)
Genes (51): APOE, CRIPTO, OTX2, DPPA4, GAP43, ZFP42, CLDN10, ALPL, POU5F1B, GPM6B, DNMT3B, FGF2, TCEAL2, SLC7A3, POLR3G, SOX2, LIN28A, LIN28B, AFP, IFITM1, GABRB3, AP1S2, PLP1, DPPA2, GRB7, SMAD1, GPC4, VSNL1, GDF3, NANOG, FGFBP3, POU5F1, CYYR1, ZIC3, PIM2, USP44, FOXA2, HDAC2, CXCR4, FGF4, LEFTY2, NTS, SALL4, SMAD6, NODAL, IGFBP2, GPR19, VASH2, BEX5, ZIC2, CRABP1

Column: 13287_2019_1339_MOESM2_ESM.xlsx-TS_related_genes-Unnamed_2
Caption: and the entire data set and full gene names are included in Additional file **2**  Table S2. Global gene expression profiling data. (XLSX 106 kb)
Genes (122): ADAMTS1, PLAUR, CASP8, S100A11, FOLR1, CCL2, DPP4, IGF2, SLC2A1, TTR, CGB2, DDAH1, LVRN, COL3A1, KRT18, IL6, TP63, LGALS13, ITGA6, MMP2, AKT1, PEG10, BMP4, HSD3B1, PLAC8, ARHGDIB, PPARG, SLC2A3, ATP2B4, INSL4, KRT7, MMP14, EFHD1, KLF8, MET, TFPI, CD46, LGALS3, ELF5, EPAS1, ITGA2, RUNX2, ERVFRD-1, WNT5A, TFPI2, PRLR, ITGB1BP1, CTNNB1, S100P, RGCC, LNPEP, TIMP1, HEY1, RAB25, SIGLEC6, CD274, NLRP7, CGB3, F3, ATP2B1, PHLDA2, EFNA1, MDFI, CD9, LUM, TLE4, HMOX1, F2RL1, AQP3, P4HB, BDKRB1, SLC22A5, RXRA, ANXA5, CDKN1C, LGALS1, GADD45A, IL6ST, BMP5, TIMP2, ADAM10, ADORA2B, EMP2, TP53RK, COL4A2, CEBPB, ABCG2, CLTB, TP53BP1, COL4A1, TIMP3, GATA3, TFAP2A, ISM2, TFAP2C, S1PR1, ATG9B, HSD17B1, CSF2RA, NUCB2, PAGE4, CYP11A1, SLC40A1, HTRA4, HAND1, LASP1, TP53BP2, APOBEC3G, MSX1, ERVW-1, CDKN1A, KISS1, GJB5, SFRP1, KLF6, CGA, NID2, HOPX, BMP7, GRHL2, INS-IGF2, DLX3

Column: 13287_2019_1339_MOESM2_ESM.xlsx-TS_related_genes-Unnamed_5
Caption: and the entire data set and full gene names are included in Additional file **2**  Table S2. Global gene expression profiling data. (XLSX 106 kb)
Genes (124): AKT1, BCL2, LGALS1, HTRA4, CGB3, KRT7, IL6, SLC2A1, TFAP2C, CCL2, F3, LNPEP, GRHL2, HAND1, ERVFRD-1, ADORA2B, GJB5, EPAS1, TPBG, TFAP2A, MSX1, TP53BP1, TLE4, TIMP3, CTNNB1, PHLDA2, KLF6, COL4A2, MDFI, ABCG2, LGALS3, ERVW-1, GATA3, RXRA, CDKN1A, PAGE4, TP63, NLRP7, SLC2A3, CDKN1C, F2RL1, CD9, FOLR1, ARHGDIB, ADAMTS1, IL6ST, ISM2, INSL4, SLC22A5, CASP8, ADAM10, BDKRB1, TFPI2, DLX3, ATP2B4, CEBPB, MET, COL3A1, KRT18, TLR9, TTR, HMOX1, APOBEC3G, KLF8, NUCB2, ATG9B, SFRP1, PRLR, PEG10, MMP2, HSD3B1, S1PR1, BMP7, CGA, HEY1, IGF2, TP53BP2, TIMP2, PLAC8, P4HB, TFPI, CD274, CGB2, ANXA5, LUM, PLAUR, LASP1, HSD17B1, RAB25, LVRN, TP53RK, SIGLEC6, ITGA6, ATP2B1, DDAH1, PPARG, CD46, GADD45A, NID2, ITGB1BP1, KISS1, COL4A1, RGCC, CLTB, BMP5, EFHD1, SLC40A1, ELF5, CYP11A1, LGALS13, S100A11, BMP4, HOPX, CSF2RA, EMP2, RUNX2, MMP14, WNT5A, DPP4, TIMP1, S100P, AQP3, EFNA1, ITGA2

Column: 13287_2019_1339_MOESM1_ESM.docx-0-Gene_names
Caption: independent experiments are shown. The primers used for qRT-PCR are shown in Additional file **1**  Table S1. Markers and primer sequences used for real-time qRT-PCR analysis. (DOCX 15 kb)
Genes (17): CDX2, TP63, GAPDH, CGB3, SDC1, MYC, KRT7, ELF5, KLF4, FZD5, LRP5, TEAD4, POU5F1, NANOG, ABCB1, ITGA6, SOX2
